Paper: PMC12385089
Gene lists read by software from the paper's tables and supplementary files (Rummagene). Names were converted to human gene symbols, whatever the organism studied; row order is not kept.

Column: medi-104-e44172.nxml-Table_2-Date
Genes (6): HDAC2 HDAC5 HDAC4 HDAC3 HDAC11 HDAC8
